Source: Rummagene, which extracts columns of genes from supplementary tables. Genes are given as human symbols even where the study used another organism, and not in the table's order.

Genes (56): AMH AMHR2 AXL CCDC141 CHL1 DCC DMXL2 DUSP6 FEZF1 FGF17 FLRT3 FSHB GATA2 GLCE GLI2 GLI3 HESX1 HS6ST1 IGSF10 IL17RD KLB LEP LEPR LHB LHX3 LHX4 NDNF NR0B1 NRP1 NRP2 NSMF NTN1 OTUD4 OTX2 PCSK1 PITX2 PLXNA1 PLXNA3 PNPLA6 POLR3A POLR3B PROP1 RNF216 SEMA3A SEMA3E SEMA3F SEMA7A SMCHD1 SOX11 SOX2 SOX3 SPRY4 STUB1 TBX3 TCF12 TUBB3
Column: 2350842.f1.xlsx-Sheet1-Supplemental_Table_1_Known_causative_candidate_genes_for_congenital_hypogonadotropic_hypogonadism_and_Kallmann_syndrome

Paper: PMC12245484
